Paper: PMC9381131
Source: Rummagene, which extracts columns of genes from supplementary tables. Genes are given as human symbols even where the study used another organism, and not in the table's order.

Column: mcr-21-0590_tables_s1-s13_suppst1-13.xlsx-table_s10-Table_S10_Mutated_genes_restricted_to_VTT_and_occurring_in_more_than_one_patient
Caption: Click here for additional data file
Genes (18): FHAD1, MUC4, CFAP54, SOX9, GRIK4, TYW1, NBPF12, TSPEAR, SETD2, KRTAP5-8, PRB4, GOLGA6L2, PCDHGA3, MUC6, IGFN1, COL4A3, PCDH18, TTN
